Source: Rummagene, which extracts columns of genes from supplementary tables. Genes are given as human symbols even where the study used another organism, and not in the table's order.

Genes (17): DKC1, PA2G4, NOP2, MEX3B, KHDC1, CPSF3, PARN, PATL1, DDX18, FUS, PUS7, ELK1, NOP56, RBM19, LSM5, PNPT1, ZNF664
Column: JCLA-34-e23210-s004.docx-0-Gene2
Caption: according to the co‐expression network we previously constructed.29 They are ELK1 and ZNF664 (Table **S4**)  Click here for additional data file

Genes (169): RBM12, ETV4, PUM3, NFE2, MEX3D, RBPMS, HELZ2, MYBL2, EIF3B, SRRM1, DDX18, JUNB, RBM39, CHAMP1, BARD1, SRSF2, KHDC1, CPSF4, MCM7, BRCA1, LSM5, FMR1, TSN, CDC5L, BOLL, JUND, RNPS1, RBM28, PAIP1, NOP56, NCBP1, RBM14, NXF3, ADNP, FUBP1, AGO2, DCP2, OOEP, TRNT1, CPSF2, DDX21, HDAC2, THOC6, RBM41, SARNP, ADAT1, DDX46, THOC1, ILF2, DDX56, ZKSCAN1, TERT, DDX53, SRSF6, IRF3, FOXK2, RBM15, CSTF3, NSUN6, RBM26, PA2G4, DDX10, MEX3A, UBR5, CPSF3, UHMK1, ZBTB11, CPSF1, NONO, SRSF1, JUN, NOVA1, DDX54, SYNJ2, OAS3, RBM19, BICC1, NR4A1, XPO5, SART3, SNRPA, CNOT6, G3BP1, DKC1, ZNF664, LARP4, PNPT1, E2F5, XRN1, PTBP1, PUSL1, KDM1A, GRB7, DDX43, NFYA, SMARCA4, FUS, XPO1, CELF2, DDX31, RDM1, PPRC1, PATL2, CSTF1, NBN, DDX55, ILF3, POLR2H, MOV10, DDX52, RBM24, THOC2, RBM34, RPP25, HDAC1, FXR1, PUS7, PHF8, SREBF1, SF3B4, TDRKH, CPSF6, NIP7, SFPQ, PARN, TAF1, PSPC1, SURF6, RAD51, ELK1, NOL8, CHTOP, MEX3B, WT1, DHX34, DHX8, RBM48, TRUB1, PUS7L, MYEF2, RBMX2, RBMS2, RBM46, IREB2, AQR, DPPA5, SUGP2, TFAP4, LARP6, ERAL1, AGFG1, TLR8, DDX11, MRM1, FOS, ZC3H8, DDX47, NOL6, LSM7, PATL1, ZBTB33, OAS2, NOP2, ZNF74, STAU1, PUM1, CSTF2, PTBP3, RBM20
Column: JCLA-34-e23210-s003.docx-0-Gene2
Caption: total, 31 TFs, 49 miRNAs, and 138 RBPs associated with LINC01234 were achieved (Table **S3**)  Click here for additional data file

Paper: PMC7246363
